Paper: PMC4985752
Source: Rummagene, which extracts columns of genes from supplementary tables. Genes are given as human symbols even where the study used another organism, and not in the table's order.

Column: srep31463.nxml--Gene
Caption: genetic variants for the function of each enzyme using four distinct functional prediction programs (**Table 2**)  Prediction of functional effects of the SNPspredictionASPGPRODHPAHCPS1MTHFRMYLK
Genes (6): ASPG CPS1 MTHFR MYLK PAH PRODH
